Paper: PMC12528352
Source: Rummagene, which extracts columns of genes from supplementary tables. Genes are given as human symbols even where the study used another organism, and not in the table's order.

Column: 13402_2025_Article_1102.nxml-Table_1-CRISPR-KO_library_prioritised_GOIs
Genes (14): FCGR1A CSNK2A2 PTPN11 KEAP1 PCMT1 HTR1E XPR1 DHX38 GPAA1 BCL2L1 VSTM2L ITK SUPT20H IL20RA
